Paper: PMC4519778
Gene lists read by software from the paper's tables and supplementary files (Rummagene). Names were converted to human gene symbols, whatever the organism studied; row order is not kept.

Column: srep12524-s2.xls-Table_S4-Supplementary_Table_S4_List_of_chemokines_with_significant_interactions_in_LPS_response
Caption: Supplementary Tables S1-S7
Genes (9): CXCL6 CXCL11 CXCL13 CXCL2 CXCL5 CCL19 CXCL8 CCL7 CXCL3

Column: srep12524-s2.xls-Table_S4-Unnamed_1
Caption: Supplementary Tables S1-S7
Genes (11): CCL19 CXCL8 CXCL6 CXCL11 CXCL5 CXCL13 CXCL2 CXCL3 CCL7 CCL5 CCL18

Column: srep12524-s2.xls-Table_S5-Supplementary_Table_S5_List_of_all_identifed_alternative_transcription_events_betweeb_MDMs_and_IPSDMs_and_in_LPS_response
Caption: Supplementary Tables S1-S7
Genes (473): NXT2 CCNYL1 RB1 SPRED2 C2 TNIK DAB2 FAM120B PNPT1 ARHGAP26 TCEANC2 FAR1 RPS6KA3 SCN1B TIMM10B RACGAP1 LRRC57 COMMD5 SH3BP2 PRKAG2 DPH3 APOBEC3G EXT1 ATP6V1C1 ADA LNPEP RAP1GDS1 TPCN1 ELOA AKAP8L MORC4 PCYOX1 RCAN1 ATP2A2 PTGS1 STK17B LTA4H UGP2 PTS EPG5 VEGFB KIF23 MVB12A MR1 RSPH3 RSF1 LPL CUTA TAGLN EPS15L1 OSBPL9 ESYT2 DUSP23 PLEKHA8 RCAN3 CLN8 GTF2I NFIC ENTPD4 GSK3B CHM MON1B NACC2 CCDC149 JDP2 CBX5 SLC16A6 PRKX TRAF3 SERPINB8 MPDU1 ARHGEF2 OPA3 SESN3 CASP10 FBRSL1 TOR1AIP2 UTRN PRMT2 FAH MCM5 CALM3 ZDHHC7 LONP2 SH3GLB1 NDUFC1 UBASH3B SFMBT2 PARP10 LILRB1 SEMA4B SESN1 HMCES ACSL5 TSC22D3 TACC1 RASSF1 ELF1 RGP1 FAM222B CD86 SPRING1 OSBPL1A ATG7 HSBP1 FBXO28 ACAT2 MMP19 MAP4K4 EIF2AK2 RAB10 PABIR3 NHSL3 TMEM219 FGFR1OP2 GOSR1 IRAK3 FRMD4B STAT5A UBXN7 PID1 VMA21 RERE FOSL1 TRAM1 RNH1 TMEM39A ETF1 DNAJB14 ECE1 LILRB5 MAPRE2 GRAMD1A EIF6 IMP4 PKIB LILRA6 LIG1 CYREN PPM1K RGL1 CELF2 CDCP1 MON2 GAS7 ZNF385A CDC23 TMEM87B FKBP14 MAP3K7CL ITPRID2 MASTL RNF216 NT5C3A SLC35B4 SBNO2 GXYLT1 ARHGAP27 GTPBP1 PHACTR4 DDX6 CAPG DDOST BACH1 PDLIM7 CDS2 TENT2 KCTD10 RABGAP1L SPATS2L FNBP1 INTS9 LIMS1 TBC1D17 NCK1 RSRP1 DNM2 RPS6KB1 AP2S1 RXRA SUN2 NAPG PRRC2B POLR2M ACLY UAP1 TSC22D1 FMNL3 VPS54 SENP5 INF2 ARID2 PDLIM5 EIF4E2 ITGB1BP1 NUP155 NIN RC3H1 AQP9 GALNT2 SP1 NCOA7 MAP3K20 ARIH2 ZC3H12C MRAS MARK3 MTHFR NSMAF ARB2A PLCB2 NADK DICER1 NPLOC4 MECP2 SNX24 KDM7A BID WDR45 LTB4R WIPF1 RGS19 SNX11 ARHGEF3 IPO5 OGFOD3 YIPF6 SPON2 CYRIA PCNX1 TMEM248 TRPM2 VPS13D SPAG1 HELZ MBNL1 KHNYN MRPL52 PAM SLC48A1 ARAP1 MRPS16 PPP1R12A C6orf89 BLOC1S6 CLSTN1 LGALS8 SPHK1 IFRD1 RAP2C ATL3 RO60 ICOSLG UBE2Z TRAF1 MTMR1 MYO7A ASB1 METTL8 SMAP2 APOBEC3F BBX ITGAE PCED1A RMC1 DNAJB2 RPP14 WDR1 HYCC1 SLF2 NDEL1 GPATCH2 RASA4 HAUS6 PTP4A2 IL10 P2RX1 SLC16A10 APH1B PELO NRP1 RC3H2 UBXN2A YLPM1 CDK2AP1 PRKACB RSAD2 FAM107B MYO9B WDR36 FOXK2 RNF170 GASK1B BCL6 QKI CAST UGGT1 SLC44A1 CALHM6 NAV1 IVD PRKAR1B CLK4 IL18BP RBM42 PCYT1A UBR4 RASSF5 SHC1 PSMC5 SORT1 DGKZ PLS3 ARHGEF11 RBPJ SRPK2 BNIP3L TMEM63B CMKLR1 SSNA1 CACUL1 RABEPK UBL4A MED8 SORBS3 BAZ1A ARHGEF10L FNIP2 FPR2 RMDN1 MOB1A ZBTB10 RGS3 IGF1 MAFF JADE2 CASP7 SLC7A7 ST6GAL1 AFF1 NOLC1 PAPOLG NEMP1 SMARCE1 ARHGEF1 ARMCX3 PRKCSH MAPK6 ANKFY1 SHISA5 U2AF1 RELCH IQSEC1 BCL2L1 MAPK13 USF1 PLD1 TCIRG1 LDB1 DIAPH1 MAOA APPBP2 PCSK7 PTK2B CLINT1 RLIM TRIM25 KLHL36 LANCL2 QSER1 LZIC GTF2H3 FBXW2 GCNT2 GPX3 LRCH4 HOOK3 DEF8 BCL2L13 ZBTB7A DOCK10 RIPOR1 BCLAF1 ST8SIA4 TASOR RDX FN1 SNX4 ACTN1 ARHGAP17 VCAN GTF2H2C SPAG9 ACP5 MIA3 PAFAH1B1 TNS1 DEPDC1 RALGAPB PTPA PSD3 ZC3HAV1 TMEM167A LATS1 ASAH1 PGM3 SPG7 ADAR MAT2B TCF4 FLVCR2 GPATCH2L RNF135 CTTN PFKFB3 ARL8B KDM5C ZFC3H1 MAN2A2 ATP1B1 PDXK TUBB2B SIDT2 GOLIM4 SNX5 LIMK2 EPB41L2 YIPF5 SOD2 TMOD2 MMP24OS YTHDF3 GOLGA4 CCDC47 LHFPL2 CCRL2 MTHFS IRF7 ANKRD11 TADA2B RNF138 TNIP1 ARHGAP45 CXADR TAF9 ZKSCAN1 CAMK2D SLC39A11 WLS WARS1 LFNG DFFA COMMD2 SAMD4A PLEC GOLGA2 FBXO3 ITGA6 AGPAT3 ARL1 NET1 ACOX1 LRRFIP1 IER2 AMPD3 ECT2 MALT1 LCP1 PYM1 LITAF GIMAP5 PDE1B SERPINF1

Column: srep12524-s2.xls-Table_S5-Unnamed_1
Caption: Supplementary Tables S1-S7
Genes (475): PNPT1 PLEC BCL6 CALHM6 GIMAP5 TNIK IMP4 ACLY APPBP2 ITGB1BP1 ITGAE QSER1 FN1 ARHGAP26 PHACTR4 ASB1 TMEM39A SMAP2 RGS19 ZC3HAV1 LITAF RNF216 LILRB5 CDK2AP1 ADAR IER2 OSBPL1A ACAT2 TSC22D1 LTA4H RNF138 SBNO2 DAB2 BCL2L1 SPRED2 MMP19 CAPG IPO5 RNF135 KDM7A ARHGEF11 APOBEC3F GSK3B SPG7 SEPTIN8 BBX TRPM2 UBL4A COMMD2 SFMBT2 ZBTB7A FBRSL1 PDLIM5 SPHK1 GOLGA4 SORBS3 NDEL1 DEF8 RACGAP1 YTHDF3 SNX4 PTS CAMK2D TASOR ADA GTPBP1 OPA3 LILRA6 PLEKHA8 APOBEC3G MPDU1 FMNL3 SH3GLB1 CALM3 PAM DNM2 VPS54 GRAMD1A CTTN BCL2L13 TSC22D3 MYO9B HAUS6 LIG1 MON2 TMEM248 SPAG1 MAOA SCN1B TRAF1 RNH1 PGM3 TCEANC2 NFIC MASTL DPH3 ACSL5 MAPK6 PTGS1 MAN2A2 TMEM167A NOLC1 CLK4 GALNT2 IL18BP DUSP23 PAPOLG BCLAF1 NAPG RERE SLC7A7 ARHGAP27 CDCP1 BNIP3L SORT1 NRP1 BAZ1A ATG7 UTRN SESN1 RO60 USF1 FAM222B GTF2H2C RALGAPB ATL3 TRAM1 ZNF385A FAM120B ARIH2 PYM1 PDXK UGP2 ETF1 EIF6 AGPAT3 CASP10 PKIB CLINT1 DICER1 KDM5C PSMC5 DEPDC1 SP1 PCYOX1 KHNYN VCAN WDR36 MON1B PABIR3 STK17B IRF7 RC3H2 UBXN2A WDR45 LATS1 PCED1A RDX TACC1 MTHFR CYRIA ELF1 CD86 LFNG NSMAF RASSF1 MALT1 ITGA6 YIPF5 CLN8 RPP14 MARCHF6 AFF1 SNX11 COMMD5 MR1 WARS1 TCF4 ARHGAP45 ELOA GOLGA2 IGF1 MARK3 EIF4E2 SEMA4B MAFF MAP4K4 TPCN1 NIN KIF23 ACTN1 FAR1 PPP1R12A EPB41L2 SNX5 MRAS SPATS2L EPS15L1 SH3BP2 LILRB1 MIA3 SPON2 AK6 FKBP14 METTL8 IRAK3 P2RX1 GPX3 GASK1B EIF2AK2 TRIM25 SLC44A1 FBXW2 GPATCH2 ARHGEF3 CUTA FLVCR2 BLOC1S6 TBC1D17 TAGLN JADE2 RSPH3 MAP3K7CL RNF170 PSD3 TMEM63B EPG5 SERPINF1 DGKZ WIPF1 RAP1GDS1 YIPF6 MTHFS SLC16A6 SHISA5 CMKLR1 TMEM87B ECE1 MCM5 MAPK13 PDLIM7 ZBTB10 SHC1 OGFOD3 LCP1 NACC2 PRMT2 HMCES PRKAG2 RGP1 TNS1 LGALS8 ATP6V1C1 RCAN3 SEPTIN9 UGGT1 LRRFIP1 RPS6KA3 ARMCX3 ATP2A2 RAP2C BID PLD1 AKAP8L KLHL36 SEPTIN11 FOSL1 SMARCE1 U2AF1 APH1B NDUFC1 LDB1 LONP2 SPRING1 BACH1 GOSR1 OSBPL9 NCOA7 ITPRID2 ACOX1 SERPINB8 PCYT1A ZC3H12C SEPTIN6 SRPK2 RGL1 RGS3 ATP1B1 ANKRD11 HSBP1 LIMS1 TNIP1 RELCH DIAPH1 SSNA1 RC3H1 FPR2 RCAN1 UBXN7 ANKFY1 MOB1A ARL8B FBXO3 SAMD4A ZFC3H1 QKI LRRC57 CELF2 ARHGEF1 ARB2A MORC4 DDOST TIMM10B RSAD2 PLS3 TOR1AIP2 PTK2B UBR4 RBPJ PCNX1 ECT2 GTF2H3 RAB10 MBNL1 PAFAH1B1 EXT1 ARL1 KCTD10 C6orf89 MAPRE2 CLSTN1 SPAG9 LTB4R MECP2 JPT2 RXRA MMP24OS ARHGEF2 NET1 CAST MRPS16 ARHGEF10L IQSEC1 SIDT2 LPL SLC35B4 ASAH1 CCDC149 HYCC1 PDE1B LZIC SENP5 IFRD1 LIMK2 ST6GAL1 JDP2 ESYT2 DFFA NEMP1 SESN3 PRKAR1B RBM42 ARHGAP17 PTPA RSRP1 PRKCSH DNAJB14 ST8SIA4 ARAP1 IL10 YLPM1 UBASH3B MTMR1 PELO FOXK2 RSF1 LNPEP CDC23 CCDC47 FAM107B SLC48A1 LRCH4 STAT5A TENT2 FAH RLIM DDX6 ENTPD4 TMOD2 CXADR NADK PPM1K GXYLT1 WLS RABGAP1L MED8 SLC39A11 PARP10 LHFPL2 AMPD3 FNBP1 NHSL3 GPATCH2L RASA4 TUBB2B C2 PTP4A2 RB1 WDR1 GAS7 PRKACB FBXO28 FGFR1OP2 MVB12A GCNT2 IVD INTS9 MYO7A TCIRG1 CASP7 FNIP2 ZKSCAN1 HOOK3 TRAF3 NPLOC4 ACP5 VEGFB ARID2 VPS13D MAT2B CBX5 FRMD4B ZDHHC7 NCK1 LANCL2 VMA21 ICOSLG NAV1 UAP1 GOLIM4 MRPL52 SLF2 CYREN POLR2M PRKX PID1 CHM PFKFB3 RMC1 SNX24 TADA2B PLCB2 SUN2 SLC16A10 NXT2 CCNYL1 MAP3K20 RPS6KB1 CDS2 HELZ AP2S1 RIPOR1 CCRL2 TMEM219 AQP9 RMDN1 NT5C3A CACUL1 PCSK7 RABEPK NUP155 DNAJB2 DOCK10 INF2 UBE2Z
